Source: Rummagene, which extracts columns of genes from supplementary tables. Genes are given as human symbols even where the study used another organism, and not in the table's order.

Genes (48): ADCYAP1 AUTS2 BHLHE40 BHLHE41 BMAL1 BMAL2 CLOCK CRY1 CRY2 CSNK1D CSNK1E CSNK2A1 CSNK2A2 CSNK2B DBP FBXL3 GSK3B HCRTR2 HLF KLF10 METTL3 MTNR1A MTNR1B NFIL3 NPAS2 NPFF NPFFR1 NPFFR2 NPY1R NPY2R NPY5R NR1D1 NR1D2 PER1 PER2 PER3 REV1 RORA RORB RORC SENP3 SERPINE1 SIRT1 TEF TIMELESS TIPIN VIPR1 VIPR2
Column: 12967_2023_4013_MOESM4_ESM.xlsx-Supplementary_Table_S1-Unnamed_1; 12967_2023_4013_MOESM4_ESM.xlsx-Supplementary_Table_S5-Unnamed_1; 12967_2023_4013_MOESM4_ESM.xlsx-Supplementary_Table_S6-Unnamed_1; 12967_2023_4013_MOESM4_ESM.xlsx-Supplementary_Table_S7-Unnamed_1
Caption: A total of **4**  Additional file 4: Table S1. The information of 48 circadian rhythm genes. Table S2. The information about the 18 caner types of TCGA cohort. Table S3. The information of all GEO cohort, including validation cohort, mouse knockout cohort, and therapy cohort. Table S4. The information of immune checkpoint genes. Table S5. The mutation frequency of circadian rhythm genes across 18 cancer types. Table S6. The CNV amplification frequency of circadian rhythm genes across 18 cancer types. Table S7. The CNV deletion frequency of circadian rhythm genes across 18 cancer types. Table S8. The correlation of CRS and immunocyte infiltration ratio. Table S9. The correlation of CRS and immune checkpoint genes. Table S10. The information of compounds positively related to CRS

Genes (40): ADCYAP1 BHLHE40 BHLHE41 BMAL1 BMAL2 CLOCK CRY1 CRY2 CSNK1D CSNK2A1 CSNK2A2 CSNK2B DBP FBXL3 GSK3B HCRTR2 HLF KLF10 METTL3 MTNR1A NFIL3 NPAS2 NPFF NPFFR1 NPFFR2 NPY1R NPY2R NPY5R NR1D2 PER3 REV1 RORA RORB SENP3 SERPINE1 TEF TIMELESS TIPIN VIPR1 VIPR2
Column: 12967_2023_4013_MOESM4_ESM.xlsx-Supplementary_Table_S1-Unnamed_3

Genes (59): ADORA2A BTLA BTN2A1 BTN2A2 BTN3A1 BTNL3 BTNL9 CD160 CD200 CD200R1 CD209 CD226 CD244 CD27 CD274 CD276 CD28 CD40 CD40LG CD44 CD47 CD48 CD70 CD80 CD86 CD96 CEACAM1 CSF1R CTLA4 HAVCR2 HHLA2 ICOS ICOSLG IDO1 IDO2 KIR3DL1 LAG3 LAIR1 LGALS9 NRP1 PDCD1 PDCD1LG2 PVR SIRPA TIGIT TMIGD2 TNFRSF14 TNFRSF18 TNFRSF25 TNFRSF4 TNFRSF8 TNFRSF9 TNFSF14 TNFSF15 TNFSF18 TNFSF4 TNFSF9 VSIR VTCN1
Column: 12967_2023_4013_MOESM4_ESM.xlsx-Supplementary_Table_S4-Table_S4_The_Information_of_Immune_Checkpoint_Genes

Genes (60): ADORA2A BTLA BTN2A1 BTN2A2 BTN3A1 BTNL3 BTNL9 CD160 CD200 CD200R1 CD209 CD226 CD244 CD27 CD274 CD276 CD28 CD40 CD40LG CD44 CD47 CD48 CD70 CD80 CD86 CD96 CEACAM1 CSF1R CTLA4 HAVCR2 HHLA2 ICOS ICOSLG IDO1 IDO2 KIR3DL1 LAG3 LAIR1 LGALS9 NRP1 PDCD1 PDCD1LG2 PVR SIRPA TDO2 TIGIT TMIGD2 TNFRSF14 TNFRSF18 TNFRSF25 TNFRSF4 TNFRSF8 TNFRSF9 TNFSF14 TNFSF15 TNFSF18 TNFSF4 TNFSF9 VSIR VTCN1
Column: 12967_2023_4013_MOESM4_ESM.xlsx-Supplementary_Table_S9-Table_S9_The_Correlation_of_CRS_and_Immune_Checkpoint_Genes

Paper: PMC9996877
